Paper: PMC5896562 (part 49 of 67)
Gene lists read by software from the paper's tables and supplementary files (Rummagene). Names were converted to human gene symbols, whatever the organism studied; row order is not kept.

Column: NIHMS882515-supplement-Supp_Table_4.xlsx-GSEA_Genesets_Analyzed-NDUFB6
Caption: to annotate differentially enriched biological pathways (Fig. 2b, c, Extended Data Fig. 4, and **Supplementary Table 4a–f**)
Genes (518): ABAT, ABCA2, ACADSB, ACBD5, ACOT1, ACTR1B, ACTR2, ACVR1B, ADA, ADAM11, ADAM9, ADH5, AEBP1, AFAP1L1, AFF2, AKAP13, ALDH9A1, ALDOC, ALX3, AMOT, ANAPC15, ANG, ANKRD11, ANKRD12, APBA1, APBB2, APC, APOO, APP, ARHGAP22, ARHGAP27, ARID1A, ARPC4, ARPP19, ARSJ, ASH1L, ATAD2B, ATAD5, ATF2, ATF5, ATG4A, ATP11A, ATP5F1A, ATP5MC3, ATP5MG, ATP6V1C1, AURKB, BAIAP2, BARD1, BAX, BBX, BLM, BST2, CA5B, CAB39, CAD, CALU, CAMLG, CAPN15, CAPZB, CARD8, CCSAP, CCT5, CD63, CDC23, CDH13, CDIP1, CDK11B, CDK5RAP3, CDK6, CDK9, CDKN1A, CENPI, CEP68, CHRDL1, CHRM3, CHST2, CKB, CKS2, CLDN7, CLMN, CLPB, CNOT10, CNOT4, COA8, COL11A1, COL15A1, COL6A1, COPB2, COPZ2, COX7A2, CRABP2, CREB1, CREB5, CRIM1, CRIP2, CSE1L, CTCF, CTSC, CUL1, CUL4A, CYB5A, DAB2, DAD1, DARS1, DBI, DDIT3, DDX27, DDX39A, DDX3X, DDX42, DDX51, DEAF1, DENND2A, DEPTOR, DGCR2, DGCR6, DKC1, DKK3, DLC1, DNAJC12, DONSON, DPAGT1, DPF3, DPH2, DTX3L, DYRK2, DZIP3, ECT2, EFHC1, EFNB1, EID1, EID2, EIF1AX, EIF2B5, EIF3B, EIF3C, EIF4E, EIF4G2, ELL2, ELP4, ENG, EP400, ERCC6L, ERF, ERN1, EXT1, EZH2, FAAH, FABP5, FAM162A, FAM168B, FAM181B, FANCI, FARS2, FASTKD1, FBXO5, FBXW7, FGFR1OP2, FGFR3, FHL1, FJX1, FKBP11, FKBP1A, FMR1, FRMD4B, FXYD5, FZD7, GAA, GABARAPL1, GALNT10, GALNT13, GAS2L3, GATAD2A, GBP1, GEMIN5, GJC1, GNA13, GNAI1, GOLGA3, GOT2, GPM6B, GPX1, GTF3A, H3C8, HACL2, HAUS6, HCFC1R1, HDAC2, HDAC5, HIF1A, HMGA1, HNRNPC, HNRNPL, HSBP1, HSPA2, HSPA4L, HSPB1, HTRA2, ICA1, IDE, IFI16, IFI35, IFT74, IL13RA1, IL7R, IMPDH2, IPO13, IPO7, IQCB1, ITGA6, ITGAV, ITPR1, JAK2, KALRN, KBTBD7, KCNN4, KCTD15, KDM3B, KHK, KHNYN, KHSRP, KIF5B, KIN, KLHL7, KNSTRN, KPNA2, KPNA6, KRT10, L3HYPDH, LAMA2, LASP1, LBR, LGALS8, LHFPL6, LIF, LIMA1, LMTK2, LPCAT2, LRRC1, LYN, MACROH2A1, MAD2L2, MANBA, MAP3K14, MAP3K20, MAP3K3, MAP4K2, MAP4K3, MAPKAPK5, MAPKBP1, MAPRE2, MARCKS, MBIP, MBOAT7, MCM5, MCM8, MDFIC, MEF2C, MMP2, MRPL12, MRPL35, MRPL4, MSANTD2, MSH2, MSN, MSRB3, MTHFD2, MYH9, MYNN, MYORG, N4BP2L2, NBR1, NCBP3, NDE1, NDRG1, NDUFB4, NELFE, NEU1, NFATC2, NFKBIA, NFKBIZ, NFYB, NME1, NPM1, NR2F6, NUP37, NUP85, OAZ1, OAZ3, PAK4, PAM16, PAN2, PANK3, PANX2, PARD3, PARD6B, PAWR, PBK, PBX2, PBX3, PCBP2, PCCB, PCDH7, PCGF2, PCSK7, PDCD4, PDS5A, PEA15, PEBP1, PFAS, PGK1, PGLS, PHB1, PHF21A, PHLDA3, PHLDB1, PIBF1, PIGC, PINK1, PKN2, PLCB4, PLIN2, PLK2, PLK4, PLPBP, PLXNB1, POGLUT3, POLE, POLE2, POR, POU3F2, PPA2, PPARA, PPIA, PPM1G, PPM1K, PPP1R15B, PPP1R16A, PPP1R3B, PRDX3, PRDX6, PRICKLE1, PRKX, PRPF4, PRRG1, PSAT1, PSEN2, PSMA1, PSMA5, PSMA6, PTCH1, PTPN21, PTPRZ1, QDPR, QKI, RAB5B, RAB9A, RAB9B, RABGAP1L, RABGGTA, RACGAP1, RAD18, RANBP2, RAP1A, RASSF3, RBL1, RBM10, RBM4B, RBM6, RC3H1, RECQL, RFC1, RGR, RGS3, RHD, RHOC, RND3, RNF14, RPA1, RPE, RPL10, RPL27, RPS27A, RPS3, RPS3A, RPS6KB1, RSL1D1, S100A6, SAMD10, SAMD4A, SAMD9, SAP18, SATB1, SCAF4, SCD, SCPEP1, SDHB, SEMA7A, SERPINH1, SETD2, SETDB1, SF3A3, SF3B1, SGK3, SH3KBP1, SIRT3, SLC16A2, SLC16A3, SLC1A1, SLC20A2, SLC25A11, SLC25A22, SLC25A24, SLC44A1, SLC4A3, SLC68A1, SLCO4A1, SLU7, SMARCA1, SMARCA4, SMARCC1, SMC1A, SMC4, SNF8, SNX27, SPDL1, SPRED2, SREBF1, SRGN, SSNA1, SSR2, STAM, STK24, SULF2, SYDE1, SYNGR2, TAF1, TAF8, TAGLN2, TARDBP, TCEA1, TCFL5, TESK1, TFAP2A, TFAP4, TFRC, THOC6, TIPARP, TLK1, TMED2, TMEM128, TMSB15A, TMT1A, TNFAIP3, TNFRSF1A, TNFRSF21, TNFSF9, TNS3, TOMM20, TOMM70, TP53, TP53RK, TPD52, TRAF1, TRAF7, TRIM24, TRIP13, TSC2, TSC22D1, TSHZ1, TSN, TSPYL2, TTC27, TTF1, TTK, TTLL4, TUBB4B, TUSC3, TXN, TXNRD1, UBE2B, UBE2D1, UCHL1, UHRF1, UNC119, UNKL, UQCRC1, USP14, USP18, UVRAG, VAMP4, VHL, VPS37C, VPS50, WDR12, WDR46, WDR77, WFS1, WSB2, YWHAQ, ZBTB25, ZBTB6, ZC3H11A, ZC3H12A, ZCCHC2, ZFP3, ZFYVE26, ZKSCAN1, ZNF10, ZNF107, ZNF471, ZNF785, ZNHIT1, ZNHIT2, ZRANB2, ZWINT, ZXDB

Column: NIHMS882515-supplement-Supp_Table_4.xlsx-GSEA_Genesets_Analyzed-BCL2
Caption: to annotate differentially enriched biological pathways (Fig. 2b, c, Extended Data Fig. 4, and **Supplementary Table 4a–f**)
Genes (518): AAGAB, AARSD1, ABCF2, ACOT7, ACSL3, ACTB, ACTN4, ACVR1, ADD3, ADORA2B, AFF1, AFF2, AGER, AGPS, AKIRIN2, AKT2, ALAD, ALDH5A1, ALDH6A1, ANKFY1, ANKRD13C, ANKRD37, ANKRD6, ANLN, ANP32B, ANTXR1, ANXA1, AP3M1, APAF1, APBA3, APBB1, APOC2, AQR, AR, ARL16, ASS1, ATAD3A, ATF7IP, ATP1B1, ATP2A3, ATP5IF1, AURKB, B3GALT2, B3GNT5, B4GALT4, BARD1, BAX, BCAP29, BCAS2, BCL10, BCLAF1, BIRC3, BMP2, BRCA1, BRD2, BRF1, BRIP1, BTBD2, BTBD7, BTG2, C3orf38, CALD1, CANX, CAP1, CAP2, CAPRIN2, CBX1, CCM2, CD81, CDC20, CDC42EP3, CDC6, CDK9, CDKN1B, CDKN2AIP, CENPO, CENPQ, CEP43, CERS1, CFL2, CFLAR, CHEK2, CLDN11, CLK1, CNOT9, CNTF, CNTNAP1, COA1, COG2, COL11A2, COL27A1, COMTD1, COPG2, COQ10B, CPLANE2, CREBZF, CRIM1, CRLF3, CSTB, CTH, CTSB, CTSD, CYB5R1, CYP1B1, CYTH1, DAD1, DBT, DCLRE1B, DDAH1, DDB1, DDIT4, DDT, DDX18, DDX54, DEPDC7, DERL2, DGUOK, DHPS, DHX16, DIPK1A, DIS3L, DLC1, DLG1, DLGAP5, DMAC2L, DNAJB9, DNAJC16, DOT1L, DPF2, DPP3, DRG2, DSG2, DTWD1, DTYMK, DUSP1, DUSP9, ECE2, EDF1, EEF2, EFNB1, EGR1, EID1, EIF3D, ELOVL5, ELP3, ERCC2, ERCC8, ETS1, F3, FADS2, FAM111A, FAM149B1, FGFR2, FIGN, FKBP3, FNBP1L, FOSL2, FOXJ3, FOXM1, FSCN1, FST, FUBP1, FXN, FXYD5, FXYD6, GABRB3, GAS2L1, GCA, GCAT, GCH1, GEMIN2, GET1, GFUS, GLCCI1, GLO1, GLRX2, GM2A, GMNN, GOPC, GOSR1, GOT1, GRN, GSTP1, GTPBP3, H2AX, H3C10, H3C12, HAUS6, HAX1, HBEGF, HDAC2, HDLBP, HELLS, HGS, HIF1A, HIF1AN, HINT3, HK1, HMGB1, HMGB2, HNRNPA3, HNRNPC, HNRNPUL1, HOMER3, HOXD8, HSPD1, HUNK, HUS1, HYCC1, ID4, IDH1, IFIH1, IFITM1, IFNAR2, IFRD1, IFT81, IGFBP2, IKZF2, IL6ST, IMMP2L, IMPDH1, INHA, IPO5, ITM2B, JARID2, KAT2A, KAT2B, KAZALD1, KCNK1, KDM4A, KEL, KIF11, KIF14, KIF20A, KIF2C, KIFAP3, KLHL28, KPNA5, KPNB1, KRIT1, LARS1, LATS1, LDHB, LIF, LITAF, LSS, LTBP1, LTBP3, LUC7L3, LY6G5B, LYPLA1, LYRM1, MACROH2A1, MAGED1, MAGED2, MALT1, MAP2K3, MAP3K12, MAP3K8, MAP4, MAPK1, MAPK10, MAPKAPK3, MAPRE1, MARCKS, MARCKSL1, MAT2A, MBD4, MBNL1, MBOAT2, MCM5, MDM2, MED1, MED28, MELK, MFGE8, MID1, MINK1, MMS19, MON1A, MPHOSPH9, MRAP2, MRPL42, MT1E, MTCH1, NAA15, NAA35, NAGLU, NAP1L1, NDC80, NDUFAB1, NDUFS4, NEDD4, NETO2, NF2, NFAT5, NFIX, NFKB1, NFYA, NMD3, NMNAT3, NMT1, NOTCH2, NPC1, NR0B1, NRIP1, NTN1, NUP153, NUP214, OAS3, OAZ1, OAZ3, ODF2, OIP5, OLAH, ORC5, OSBPL3, P4HB, PA2G4, PABIR1, PAFAH1B1, PAPSS1, PAWR, PBX1, PCDH7, PCYT2, PDGFRA, PDLIM2, PDLIM4, PEX11B, PEX7, PGAP1, PGM2, PHKA2, PIGU, PIKFYVE, PLAUR, PLCB3, PLD3, PLEKHG3, PLK2, PLK4, PLPP1, PLTP, PLXNB2, POLG2, POLM, POP7, POU2F1, PPAN, PPARA, PPIF, PPM1D, PPM1F, PPP1R13B, PPP2CA, PRKAG2, PRKX, PRPF38B, PRR5, PSMA2, PSMD12, PSMD5, PSMG4, PXDN, PYROXD1, QPRT, RAB42, RAC3, RAE1, RAI1, RANBP9, RBPJ, RCBTB1, REL, RGS2, RHOG, RIF1, RNF138, ROGDI, RPE, RPL13A, RPL23, RPL23A, RPL26, RPL26L1, RPL30, RPP40, RPS4X, RPS6KA3, RPS6KB2, RRBP1, RRM2, RWDD4, RXRA, S100A10, SCO2, SDC3, SDF2L1, SH3GLB1, SHC1, SHFL, SHROOM4, SIK1, SKA3, SKIL, SLC16A4, SLC17A5, SLC19A1, SLC1A4, SLC25A10, SLC43A1, SLC46A3, SLC48A1, SLC4A2, SLC68A1, SLC7A1, SLIT1, SLIT2, SMARCC2, SMC3, SMC6, SMG1, SMPD2, SMS, SNCAIP, SNTB1, SNW1, SNX10, SOCS2, SPAG9, SPDL1, SPSB2, SQSTM1, SRGAP3, SRRT, SRSF2, SSR4, ST6GAL1, STAG2, STAT5B, STC1, STK10, STK16, SUOX, SUZ12, TAF4, TAOK1, TBCD, TBCEL, TCAIM, TCF19, TDP2, TEAD4, TGFB3, THBS1, THBS2, TIMP2, TLE3, TLK1, TM4SF1, TMBIM4, TMCO6, TMED1, TMEFF2, TMEM259, TMF1, TNFSF13B, TNIP1, TNNI3, TOM1, TOM1L1, TOP2A, TOR1A, TPM1, TPP1, TRAF7, TRIM25, TRNT1, TTC19, TUBA1A, TUBG1, TUFM, TUT4, TYMP, UBA52, UBB, UBE2D2, UBE2E1, UBE2H, UBE2N, UGCG, UQCC1, URGCP, VAMP3, VANGL2, VAX1, VHL, VPS11, VPS37B, WARS1, WDR76, YWHAH, ZBTB10, ZBTB17, ZFAND5, ZNF135, ZNF185, ZNF197, ZNF202, ZNF302, ZNF317, ZNF689, ZNF85, ZSWIM8, ZWINT, ZXDB, ZZZ3

Column: NIHMS882515-supplement-Supp_Table_4.xlsx-GSEA_Genesets_Analyzed-SFXN5
Caption: to annotate differentially enriched biological pathways (Fig. 2b, c, Extended Data Fig. 4, and **Supplementary Table 4a–f**)
Genes (518): A2M, AAAS, ABTB2, ACADM, ACADVL, ACBD5, ACSL1, ACTB, ADAM23, ADAR, ADCK2, ADNP2, AFDN, AFTPH, AGFG2, AKAP13, ALDH3B1, AMZ2, ANGPTL2, AOPEP, APAF1, APBA2, APP, APTX, ARHGDIA, ARID4A, ARL1, ARL4A, ARMCX1, ARPC4, ARPC5, ARRDC2, ASPSCR1, ASXL2, ATP6AP2, ATP6V0A1, AURKA, AZGP1, B3GALNT1, BAMBI, BAZ1A, BCAS4, BCL2L1, BEST1, BMPR1B, BRCA1, BRSK1, BST1, BTG2, CADM1, CALD1, CASP3, CBLB, CBX4, CCNB1IP1, CCND1, CD74, CD9, CDCA8, CDH2, CDK4, CDK5, CDK5R1, CDK7, CDKN1A, CEBPG, CENPL, CENPU, CEP85, CFL2, CHAF1B, CHD1, CHD7, CHN1, CHRM1, CHRM3, CIRSR, CLINT1, CLPB, CNST, COG2, COG7, COL6A1, COMMD4, COPS5, COQ3, COX4I1, CRIP2, CRLF3, CROCC, CSNK1D, CYFIP2, CYP51A1, DAP3, DAZAP2, DDX17, DDX18, DDX23, DENND1A, DEPDC1, DHODH, DLGAP5, DMC1, DMXL2, DNAJC10, DNASE2, DNM3, DOCK1, DPH5, DPM2, DPP9, DSCC1, DTL, DUSP6, DUT, DYRK1A, E2F1, ECHS1, EDARADD, EDF1, EEF1B2, EEFSEC, EID1, EIF3A, EIF5AL1, ELAC2, ELAVL1, ELP2, EMG1, EMILIN3, EMP2, EP300, EPHA2, EPHB2, EPS15, ERCC4, ERCC5, ERCC8, ETS2, ETV6, EVI2A, EWSR1, EXOSC2, EZH2, F3, F5, FABP7, FAF1, FAM162A, FAM234B, FANCM, FBXL8, FBXO28, FBXO33, FBXW7, FECH, FEN1, FERRY3, FGF7, FNTA, FOXD1, FOXM1, FOXO4, FOXP4, FRZB, FSTL1, FYRD1, FZD1, FZD4, FZD7, GADD45A, GADD45G, GAS7, GGH, GHITM, GINS1, GJA1, GLMP, GLO1, GLRB, GNA11, GNA12, GNAI1, GNAQ, GORAB, GOT2, GPSM2, GREB1, GSPT1, GTF2I, GYPC, H3C10, HASPIN, HCCS, HCLS1, HDAC11, HDAC5, HIC2, HK2, HLA-DPB1, HLA-DRA, HMG20B, HMGB1, HMGB2, HMGN4, HNRNPH3, HNRNPR, HPSE, HSPA1A, HSPB1, HSPD1, HTT, ID3, IDH1, IDH3A, IFIT2, IFIT3, IGFBP4, IL11RA, IL13RA1, IMP4, IMPA2, IMPACT, INPP4B, IPO7, ITGA6, ITPKB, JMJD6, JUND, KAZALD1, KAZN, KDM5B, KIF3A, KIT, KLF9, KLHL9, KMO, KMT5B, KPNA4, KRT10, KSR1, LAMB2, LAMP2, LGALS8, LIMK2, LIN7A, LIN7B, LITAF, LMF2, LMTK2, LOXL2, LPAR2, LYPD3, MADD, MAF, MAGEH1, MAML3, MAP3K14, MAP9, MAPK11, MAX, MCM6, MECOM, MED18, MEF2C, MIB2, MMACHC, MMD, MPRIP, MREG, MRPL22, MRPL27, MRPS30, MT2A, MT3, MTF2, MTHFS, MTMR4, MTX1, MYH10, MYLIP, NAPA, NDRG2, NDST2, NDUFB4, NDUFS2, NDUFS3, NECTIN2, NF1, NFE2L1, NFKBIA, NFYB, NHERF1, NKTR, NNT, NOL6, NOP56, NOP58, NPR2, NT5E, NUCB1, NUMB, NUP85, NUSAP1, OPTN, ORAI2, OS9, OSBPL6, OTUB2, PAFAH2, PAK1, PCYT2, PDCD4, PDHA1, PDXP, PFDN2, PGAP1, PGS1, PHB1, PHGDH, PHKA1, PIF1, PIGA, PIK3R2, PIK3R3, PIP4K2A, PIP4K2C, PIP5K1A, PKD1, PKD2, PKN1, PKN3, PLAAT4, PLAG1, PLIN2, PLK3, PLXNB2, PLXNB3, POLE, POU2F1, PPFIA3, PPIB, PPP1CC, PPP1R13B, PPP1R3B, PPP2CB, PPP2R3C, PPRC1, PRC1, PRDM5, PRKAR2B, PROM1, PROS1, PRSS23, PSD3, PSMA3, PSMB8, PSPH, PTPRF, PTTG1, PTTG1IP, PUS7, PYGM, RAB5B, RACK1, RAD54L, RALBP1, RASGRP3, RCHY1, REEP6, RFC4, RFC5, RGS12, RGS2, RIPK4, RNF126, RNF44, ROBO1, ROPN1L, RPAIN, RPL13A, RPL14, RPL27A, RPS15A, RPS18, RPS5, RRBP1, RTL6, RUFY3, SAP30, SAR1B, SCAMP3, SCD, SCG5, SCHIP1, SCYL2, SDF4, SEC61B, SELENBP1, SET, SETD2, SF3A2, SFRP1, SFXN5, SH3PXD2A, SIRPA, SKIC3, SLC16A3, SLC16A6, SLC1A5, SLC22A5, SLC35B2, SLC35H1, SLC39A11, SLC4A3, SLC6A9, SLCO4A1, SMAGP, SMCO4, SMOC2, SMOX, SMTN, SMURF1, SNX7, SNX8, SOBP, SOD2, SON, SP1, SPC24, SPIRE1, SRP68, SRPK1, SRSF11, SRSF2, ST6GAL1, STAT1, STAT3, STAT5B, STK11, STK16, STK38, STX7, SUMO1, SYNGR2, SYT11, TAF6, TAPBPL, TBC1D5, TBC1D8, TBCC, TCAF1, TCIRG1, TCTN1, TDRD7, TDRKH, TEDC1, TEP1, TFCP2, TGFBRAP1, THYN1, TM7SF3, TMED1, TMEM123, TMEM41B, TMEM94, TNFSF12, TOMM70, TOP3B, TOPORS, TOX, TRAF2, TRAF6, TRAF7, TRAK2, TRIM22, TRIM28, TSPYL4, TST, TUBA4A, TUFT1, UBB, UBE2A, UBE2D3, UBE2K, UBE2L3, UBE2V1, UBR5, UPF1, USP14, USP25, USP48, USP7, VASP, WARS1, WBP1L, WDR62, WFDC2, WWC1, XKR8, XPO1, YWHAB, ZBTB48, ZC4H2, ZDBF2, ZFYVE16, ZHX2, ZMAT3, ZMIZ2, ZNF253, ZNF354B, ZNF367, ZNF43, ZNF529, ZNF573, ZNF589, ZNF706, ZNF76

Column: NIHMS882515-supplement-Supp_Table_4.xlsx-GSEA_Genesets_Analyzed-COX4I1
Caption: to annotate differentially enriched biological pathways (Fig. 2b, c, Extended Data Fig. 4, and **Supplementary Table 4a–f**)
Genes (510): AAK1, ABCF2, ACADVL, ACIN1, ACTG1, ACTN1, ACVR1, ADAMTS13, ADD3, ADH5, AHR, AKAP12, AKTIP, ALAS1, ALDH5A1, ALDOC, AMIGO1, ANKRD10, ANKRD11, ANKRD12, APLP1, ARFGEF3, ARHGAP18, ARHGEF6, ARL1, ARMC1, ARPC5, ARSI, ATF6, ATP1B1, ATP2C1, ATP7B, ATRAID, AUTS2, BAG2, BANF1, BAZ2A, BCL2L2, BCL6, BCS1L, BHLHE40, BIK, BSG, CACYBP, CADM1, CALCOCO2, CAMK2D, CANX, CAP1, CARD8, CAST, CC2D2A, CCNA2, CCNG1, CCNT2, CD55, CD63, CDC23, CDC25C, CDC5L, CDC7, CDH11, CDK1, CDK4, CDK5RAP1, CDS1, CHAC1, CHEK1, CHM, CIRSR, CIT, CKS2, CLCN3, CLIP2, CNBP, CNPY2, CPE, CPSF4, CREB5, CSF1, CTBP1, CTCF, CTSL, CWF19L1, CXXC5, CYFIP1, DAG1, DARS1, DCP1B, DCTN2, DDX20, DERL2, DIS3, DIS3L2, DLG1, DLGAP5, DNAJB9, DNMT1, DNMT3B, DNPEP, DRAP1, DTYMK, DUSP1, DUT, DYNLL2, DYRK2, ECHS1, ECT2, EHD1, EHD3, EID1, EID2, EIF2S2, EIF3B, EMP2, EPHA3, EPN2, EPS8L2, ERC1, ERCC1, ERCC5, ERCC6, ERN1, ETV4, EVI5L, EXOC7, EXTL2, FAM32A, FAM3C, FANCL, FBXL5, FBXO9, FBXW2, FEN1, FGD6, FGFR1, FGGY, FMO5, FOSL2, FOXM1, FSCN1, FST, FUNDC1, FXR1, FZD3, G6PD, GADD45B, GDAP1, GINS1, GMPR, GMPS, GPM6B, GSK3B, GSTM2, GTPBP2, GYG1, GYPC, H3-3B, H3C2, HABP4, HBE1, HDAC4, HDGF, HDGFL3, HELLS, HEXB, HIF1A, HIGD1A, HIPK1, HLA-DMA, HMGB1, HMGCR, HNRNPAB, HNRNPD, HNRNPU, HOMER2, HSD17B10, HSP90AB1, HSPA2, HSPA5, HTRA2, ID1, ID2, IDS, IDUA, IFI16, IFIT2, IFNAR2, IGFBP4, IKBKB, IKBKG, IQGAP1, IRX5, ITGA2, ITPKA, ITPKB, ITPR1, JAG2, JAK1, JUN, JUNB, KATNA1, KCNC4, KCTD15, KCTD17, KDELR3, KDM5B, KIFC1, KIT, KLF6, KLHL5, KPNA2, KPNA3, LAGE3, LAMA2, LCOR, LGALS3, LGI2, LMCD1, LMF1, LMNB1, LNP1, LPGAT1, LRRFIP2, LUM, LUZP1, LYN, LYST, MAGEH1, MAGT1, MALT1, MAMDC2, MAP2K1, MAP3K4, MAP4K1, MAP4K2, MAPK12, MAPRE1, MAPRE2, MARF1, MAST2, MAT2A, MAZ, MBNL1, MCM4, MECR, MED25, MED9, MEIS1, MELTF, MEN1, MESP1, MFHAS1, MLEC, MLLT1, MMP15, MOB4, MOCOS, MREG, MRPL53, MRPS22, MRRF, MRTFB, MSH6, MSMO1, MTA3, MTAP, MTF2, MTR, MYBL2, MYO10, NAA30, NACAD, NARF, NAT10, NBL1, NBR1, NCBP2, NCKIPSD, NDUFB9, NEK4, NF2, NFE2L1, NFE2L3, NFIL3, NFKB2, NIPBL, NKIRAS1, NLGN1, NOP2, NOVA1, NPAS2, NPAS3, NPEPPS, NPR3, NRP2, NT5C3A, NUP214, NUP50, NUP85, NUPR1, NXF1, OAS1, OAZ1, OGG1, OTULINL, OXR1, P2RX5, PAK1, PAK2, PATZ1, PAX6, PBK, PBX3, PCDH7, PCLAF, PCMTD1, PCYOX1L, PDE4DIP, PDE6D, PDLIM3, PDLIM4, PDP1, PELI1, PER2, PES1, PEX7, PGAM1, PHACTR4, PHF11, PHYHIPL, PIGP, PIGY, PIK3R1, PINK1, PIWIL4, PLCB1, PLIN2, PLXNC1, PMM2, PNRC2, POLD4, POLM, POR, PPM1G, PPP1R3B, PPP1R3C, PPP2R1A, PPP3CA, PRDM2, PRKD1, PRKRA, PRMT6, PSMA1, PSMA4, PSMA7, PSMG3, PTCH1, PTK7, PTPN14, PTPN4, PTPRZ1, RAB29, RAB3IP, RABGGTB, RACGAP1, RAD21, RALBP1, RANBP1, RASSF2, REEP3, REST, RHOF, RIC8B, RIOK2, RIOK3, RND3, RNF114, RNF139, RNF41, ROBO1, ROCK1, RPL22, RPL28, RPL36A, RPLP0, RPN2, RPS6, RRAGD, RRM2, RTN2, RUMY4, RUNX1, RUNX2, S100A6, SAMD15, SAP30, SBF1, SCHIP1, SCIN, SCML1, SDHA, SEC61A1, SEC61B, SESN1, SH3GLB2, SIPA1, SIRPA, SKIC2, SLC19A2, SLC20A1, SLC20A2, SLC25A12, SLC2A1, SLC39A6, SLC4A7, SLC6A8, SLC7A11, SMARCA1, SMC4, SMPD1, SNRNP70, SOCS3, SOD1, SP100, SPARC, SPATS2L, SPP1, SQSTM1, SREBF2, SRP72, SRSF5, SRSF6, SSR4, STAT5B, STAT6, STC1, STING1, STK35, SYDE1, SYDE2, SYNE1, SYTL2, TAF5, TAGLN, TAP1, TBC1D5, TDG, THBS1, THBS2, THBS3, THRAP3, TIMM17B, TIMM8B, TM7SF3, TMBIM6, TMCO1, TMED7, TMEM131L, TMEM259, TMEM65, TNFRSF10B, TNFRSF12A, TPP2, TRA2A, TRAF1, TRAF5, TRIM2, TRIM22, TRIM37, TRIO, TSPAN7, TTBK2, TTC9C, TTLL7, TUBB3, TUBB6, TXNIP, UBE2D3, UBE2E1, UBE2K, UBE3A, UBL3, UGT8, UPF3B, UTP18, VARS1, VCF2, VDR, VLDLR, VPS36, WDFY1, WFDC1, XRCC6, YARS1, YWHAE, ZBED5, ZDHHC4, ZFX, ZMAT3, ZMYM4, ZNF235, ZNF250, ZNF444, ZNF454, ZNF608, ZP3, ZRSR2, ZW10, ZWILCH

Column: NIHMS882515-supplement-Supp_Table_4.xlsx-GSEA_Genesets_Analyzed-AGMAT
Caption: to annotate differentially enriched biological pathways (Fig. 2b, c, Extended Data Fig. 4, and **Supplementary Table 4a–f**)
Genes (505): ABHD15, ACACA, ACADSB, ACOT7, ACTL6A, ACTN1, ACY1, ADARB1, ADIPOR2, AGGF1, AKAP1, AKAP13, AKAP6, AKAP8L, AKTIP, ALDH4A1, ALDH9A1, AMD1, ANXA1, APBA1, APOE, APPL1, ARHGAP10, ARHGAP12, ARHGAP31, ARHGAP4, ARHGDIA, ARHGEF12, ARID5B, ARIH2, ARL4A, ARMCX1, ASB6, ASF1B, ATF3, ATF6, ATMIN, ATP5MC1, ATP7B, ATP8A1, ATXN1, AURKA, B4GALT1, B4GALT3, B4GALT5, BAALC, BAK1, BCAP31, BCL2, BDH2, BHLHE40, BLCAP, BLOC1S6, BMP8A, BRSK2, BTG2, BUB3, CA12, CALU, CAMKV, CAPZA1, CBFA2T2, CCDC88A, CCNA2, CCSER2, CD302, CD55, CDC16, CDC42, CDC42EP4, CDCA4, CDCA7, CDH13, CDK13, CDK2, CDK5R1, CDK8, CDKN1C, CEBPD, CELSR2, CEMIP2, CEP192, CEP83, CHRDL1, CHST3, CILK1, CITED2, CKB, CLK1, CMTM7, CNIH3, COL11A1, COL5A2, COPA, CPAP, CRABP2, CRIM1, CRIP2, CS, CSNK2B, CTDSPL2, CTNNBL1, CTSC, CUL5, CUX1, CX3CL1, CYB5A, CYB5B, CYBRD1, CYCS, DCAKD, DCBLD1, DCLRE1A, DENND5A, DERL1, DGCR6, DHCR24, DMC1, DMPK, DNAAF2, DNAJB12, DOLK, DPYSL5, DSN1, DST, DTL, DUSP1, DYRK3, E2F5, E2F6, E2F8, EID2, EIF2S2, EIF3G, EIF6, ELL, ELMO1, ELOVL2, EMP2, EMP3, ENAH, ENHO, EPS8L2, ERCC3, ERCC6L, ERO1A, ESCO2, ETF1, EZR, FAM13A, FAM149A, FAM168B, FANCA, FANCC, FBXO32, FBXO33, FGD6, FN3KRP, FNTA, FNTB, FOXD1, FOXN3, FXYD3, FZD2, G3BP1, GAA, GABBR1, GABRA2, GABRB3, GALNT3, GCA, GEMIN6, GFM1, GGH, GLA, GLO1, GLRA3, GMDS, GNAI1, GNPNAT1, GNS, GOLT1B, GPKOW, GPM6B, GRSF1, GSK3B, GSN, GSTA1, GTPBP2, GTSE1, H1-2, H2BC11, H4C1, HACE1, HADHA, HASPIN, HBEGF, HDAC3, HDAC4, HERC2, HEXB, HLF, HMBS, HMGA1, HNRNPA3, HNRNPD, HPS3, HSP90AB1, HSPA2, HSPD1, HSPH1, HYAL2, ICAM2, ID3, IDE, IDH2, IFIH1, IFITM1, IFITM2, ILF3, IMPA2, INPP1, INTS15, IRAK1, IRF4, ITGA2, ITGA4, JUNB, KCTD2, KDM4B, KDM6A, KIF1A, KIFC1, KLF3, KPNA2, KPNA5, LAGE3, LAMA3, LDAF1, LGALS3BP, LGALSL, LHFPL6, LHPP, LMAN1, LMTK2, LRPPRC, LRRFIP1, MAP3K6, MAP4K1, MAPK6, MAPKAPK3, MAPRE1, MAPRE3, MAPT, MCL1, MCM4, MCTP1, MEAF6, MFAP2, MGAT4A, MIS18BP1, MITF, MKI67, MKLN1, MLST8, MMP16, MRPL22, MRPL23, MRPL40, MRPL52, MRPS18A, MRPS31, MRTFA, MSH2, MSH3, MSMO1, MTERF4, MTRF1L, MYD88, MYH10, MYLIP, MYO10, MYO16, NCAPG, NCK1, NDUFA9, NET1, NF1, NFE2L2, NFIA, NFKB1, NFKBIE, NHEJ1, NHERF1, NHLRC2, NKX3-1, NMI, NMT2, NOCT, NOP58, NOPCHAP1, NPAS2, NPR3, NQO2, NR2C2, NR2F6, NR3C1, NRF1, NRGN, NRP1, NSD2, NUCB2, NUDT15, NUDT9, NUP88, NXF1, P4HTM, PAICS, PAK1, PAPOLA, PCLO, PDCD1LG2, PDLIM1, PEX16, PGAP3, PGGHG, PGM1, PIGX, PIM2, PIR, PITPNB, PKN1, PLAG1, PLK4, PLP2, PLPP6, PLRG1, PLXNA3, PLXND1, PMS2, PNPLA3, POC5, POLA1, POLG, POLR2C, POLR2E, PPFIA1, PPFIBP1, PPM1D, PPP2R1B, PPP2R5B, PPP4R2, PRDX6, PRICKLE1, PRIM1, PRKCE, PSMA5, PSMD11, PSMD12, PSMD14, PSMD2, PSMG4, PSTPIP2, PTP4A1, RAB34, RAB35, RAB3A, RAD50, RANBP2, RAP1GAP, RARA, RBM5, RECQL, RECQL4, RELA, REST, RFC4, RGS16, RGS2, RILPL2, RIPK4, RNF207, ROBO3, RPL10, RPL22, RPL27A, RPL29, RPS3A, RPS6KA1, RPS7, RRAS, RRM1, RTN4, RTN4R, RUNX2, S100A6, SAP30, SCD5, SDCCAG8, SDHD, SEH1L, SEMA3C, SERPINF1, SGK1, SIRT4, SLC25A3, SLC25A46, SLC2A3, SLC35D1, SLC38A10, SLC39A6, SLC6A6, SMAD2, SMARCA2, SMARCE1, SMIM14, SMIM20, SNN, SNRNP27, SNU13, SOX7, SP3, SPIRE1, SPON2, SPOPL, SPP1, SPTBN1, SRSF10, ST13, STEAP1, STK17B, STUB1, STXBP6, TACC3, TAF8, TCFL5, TERF2, TERT, TFDP1, TGFB3, TGFBR2, THNSL1, THUMPD1, TIMP1, TIMP2, TM9SF2, TMED2, TMEFF2, TMEM170A, TMEM18, TMEM70, TMPO, TNFRSF1A, TPI1, TPR, TPST2, TRAF2, TRAF7, TRIM2, TRIM3, TRIP13, TRPM2, TRUB2, TSC22D3, TSPAN7, TSPO, TSPYL2, TUBA1B, TUBB, TUBB2B, TXNRD1, TYK2, TYR, UBB, UBE2C, UBE2E2, UBE3A, UBOX5, ULK1, UPF1, USP14, USP8, UXS1, VASP, VCP, VEGFA, VPS28, VWA1, VWA8, WDR37, WIPF1, WIPF2, WWP2, XPO5, YEATS4, YWHAG, ZBED8, ZFAND2B, ZMYM5, ZMYND8, ZNF185, ZNF264, ZNF302, ZNF460, ZNF608

Column: NIHMS882515-supplement-Supp_Table_4.xlsx-GSEA_Genesets_Analyzed-ATP1B1
Caption: to annotate differentially enriched biological pathways (Fig. 2b, c, Extended Data Fig. 4, and **Supplementary Table 4a–f**)
Genes (510): AAAS, AASDHPPT, ABCA8, ABRAXAS1, ACADM, ACOX1, ACOX3, ACTR2, ACVR1, ADGRB2, AIMP2, AKR1A1, AKT3, AMACR, AMOTL2, ANGPTL2, ANGPTL4, ANLN, ANXA11, ANXA2, APOE, ARAP2, ARHGDIA, ARID4A, ARID5B, ARL3, ARMC6, ARMCX2, ARMCX3, ASB8, ASF1A, ASNS, ASPM, ATAD2, ATF2, ATF5, ATP2A2, ATP5PF, ATP6V0A1, ATP6V0C, ATP6V1A, ATP6V1F, ATP7A, ATXN7L3B, AURKB, AZGP1, B4GALT4, BAK1, BBOX1, BBS2, BCAP31, BEND3, BHLHE40, BLVRA, BMAL1, BMP8B, BMPR1A, BMPR1B, BST1, BTBD7, BTN2A2, BUB1B, C3orf52, CAMK1, CAPG, CASP3, CCDC88A, CCNA2, CCNI, CD46, CD70, CDC42BPA, CDK1, CDK2AP1, CDK2AP2, CDK4, CDK5, CDK5R1, CDK8, CDK9, CDKN1A, CEBPD, CENPI, CENPT, CEP170, CEP170B, CFLAR, CHAF1A, CHDH, CHRM1, CHST2, CIC, CNOT9, COL6A2, COL9A3, COX4I1, CRB3, CRK, CSK, CSNK1A1, CSNK1E, CSNK2A2, CSPG5, CSTB, CTNNAL1, CUL1, CYB561, CYB5B, CYB5R2, DAD1, DAPK3, DBI, DCTPP1, DDA1, DDX54, DHCR24, DISC1, DKK3, DLD, DNAJC3, DRG2, DTNA, DTX4, DUS4L, DUSP9, DYRK1B, DYRK2, ECHS1, EDA, EDA2R, EDNRB, EGFL7, ELK3, ELOVL2, ELOVL5, ELOVL6, EML4, EMP2, ENO1, ENO3, ENOPH1, ENPP2, EPHA2, ERCC4, ETNK1, ETS2, EXO1, EYA1, FAH, FAM114A1, FAM234B, FAM32A, FBN1, FBXO11, FEM1C, FGD6, FGFR1, FGFR1OP2, FIGNL1, FMNL2, FN1, FOXP2, FRMD4A, FRMD4B, FSCN1, FZD2, FZD5, G3BP1, GAA, GALNT2, GEM, GFPT1, GLS, GNAI1, GPS1, GRSF1, GRTP1, GSN, GSTO1, GTF2A1, H1-2, H4C4, HADH, HDAC2, HERC2, HEXA, HEXIM1, HIPK3, HK2, HLA-DPA1, HLF, HMGB1, HMGB3, HMOX2, HNRNPA1, HNRNPU, HOXB13, HP1BP3, HPRT1, HPS4, HR, HSP90AA1, HSPA4, HSPH1, HVCN1, IDI1, IFI16, IFT27, IFT43, IFTAP, IL7R, ILRUN, ING1, IPO5, IRAK4, ITGB5, JAM3, JARID2, KCNN2, KIF16B, KIF4A, KLHL14, KLHL29, KPNA1, KPNA4, LAMC1, LAP3, LAPTM5, LARGE1, LARP7, LARS2, LDLR, LEPROT, LGALS1, LHFPL2, LHX2, LIMCH1, LIMD1, LIMS1, LIPA, LIPG, LITAF, LLGL1, LRP6, LRP8, LRRC27, LTN1, LUM, LYSMD2, MAK16, MANBAL, MAP4K2, MAPK13, MAPKAP1, MATN2, MCL1, MCM3, MCM6, MDN1, ME3, MED29, MEF2C, MET, MFN2, MICB, MIEN1, MIS18BP1, MLKL, MMUT, MOAP1, MREG, MRPL23, MRPL35, MRPL9, MRTO4, MT1A, MT1F, MTCH2, MTDH, MTF1, MTX2, MTX3, MXRA7, MYBL1, MYD88, MYH10, MYL6, MYO6, NAA20, NAV2, NCOA4, NDC80, NDN, NDRG1, NDUFS4, NEDD4, NEU1, NFE2L3, NFIL3, NFKBIL1, NFX1, NIPBL, NOPCHAP1, NPAS2, NPL, NRN1, NSMCE1, NUAK1, NUS1, OAF, OCRL, ORC6, OTUD4, P2RX5, PA2G4, PAFAH1B1, PAIP1, PATL1, PCGF6, PCLAF, PCTP, PCYT2, PELI2, PFKL, PFKM, PGBD3, PGM1, PI4K2A, PIDD1, PIGT, PIGV, PIK3CD, PITPNC1, PKIG, PLAA, PLD3, PLP2, PLPP5, PLPPR2, PMAIP1, PMEPA1, POGZ, POLA2, POLD1, POLN, POLR2A, POLR3K, POMT1, PPHLN1, PPP1R14B, PPP1R15A, PPP1R3C, PPP2R5A, PRDM4, PRDX6, PRELID2, PREPL, PRKAR1A, PRKD1, PRMT2, PRPF18, PSMA1, PSMA3, PSMA6, PSMD1, PTPN13, PTPN21, PUDP, PYCR1, RAB10, RAB6C, RAP1GDS1, RAP2C, RARG, RBM15B, RBM38, RCC2, RECQL, RIDA, RIN3, RIT1, RMDN3, ROBO1, RPL13A, RPL31, RPL37, RPL7, RPS5, RPS6KA3, RPS8, RRAGC, RRBP1, RSF1, RSL24D1, S100A6, S100B, SACM1L, SAMD4A, SCIN, SDC1, SDHB, SEC14L1, SELENOP, SEMA3C, SEPHS1, SERPINF1, SGK2, SH3D19, SH3PXD2B, SHMT2, SHOX2, SLC16A9, SLC25A12, SLC25A28, SLC25A46, SLC2A10, SLC2A4, SLC30A1, SLC38A3, SLC3A2, SLC46A1, SLC67A1, SLIT1, SLX4IP, SMARCA4, SMARCA5, SMARCAD1, SMARCE1, SMIM8, SMOC2, SMPDL3A, SNCAIP, SNN, SNTB2, SOD1, SP1, SREK1IP1, ST3GAL1, STK11, STOM, STX8, TAF7, TAF8, TAPBP, TARS1, TAX1BP1, TCEA1, TCF4, TFCP2, TFPI2, TFPT, TGFB1I1, TGFBR1, TIMM17A, TIMP1, TJP2, TK2, TLCD1, TM4SF1, TMBIM1, TMEM14C, TMEM38A, TMEM97, TNFRSF19, TNFRSF1A, TNIP1, TNK2, TNRC6A, TOP2A, TOR1A, TPR, TPRKB, TRIB2, TSC22D1, TSC22D3, TUBB, TUBGCP2, TYMS, UBE2G1, UBE2V1, UBE3B, UBR2, UBR7, UCK2, UPP1, UQCRH, UQCRQ, USP5, UTP25, VAX1, VCAN, VDR, VEGFB, VIM, WASL, WNK1, WRAP53, XPC, XPO5, YKT6, YPEL2, ZDHHC3, ZDHHC5, ZEB1, ZMPSTE24, ZNF148, ZNF350, ZNF395, ZNF574, ZNF593

Column: NIHMS882515-supplement-Supp_Table_4.xlsx-GSEA_Genesets_Analyzed-HSCB
Caption: to annotate differentially enriched biological pathways (Fig. 2b, c, Extended Data Fig. 4, and **Supplementary Table 4a–f**)
Genes (485): ABCF1, ABCF3, ACAA1, ACADVL, ACSL3, ACTG1, ADRB2, AFG2B, AHNAK, AKAP12, AKAP9, AKIRIN2, ALAS1, ALDH3B1, ANAPC5, ANTXR1, ANXA4, APBB2, APEX1, APOD, ARHGDIA, ARID1A, ARMCX2, ARRDC3, ATP1B3, ATP5F1C, ATP8B1, ATXN1, ATXN2, B3GNT5, B4GALT3, B9D2, BAG5, BBS4, BCAR1, BHLHE40, BMPR1A, BRCA1, BRIP1, BTBD3, BTRC, BUB1, BUB1B, C11orf65, C1orf21, CALM1, CASC3, CAST, CAV2, CBFB, CBX7, CBY1, CCNB1, CD200, CD47, CD63, CD72, CD81, CDC25A, CDH1, CDK5, CDKN1A, CFAP20, CFLAR, CHAMP1, CHD1L, CHST2, CHUK, CKAP2, CLCN5, CLTB, CMTM7, COL19A1, COL5A2, COPS5, COPZ1, COTL1, CPM, CRABP1, CSF1, CSNK1E, CSNK2A1, CTSD, CTSH, CTSO, CUL4B, CX3CL1, CYBC1, CYBRD1, CYC1, CYCS, DERL2, DGKZ, DHX9, DLC1, DPF2, DTL, DUT, DXO, DYNC2I1, DYRK1A, E2F1, E4F1, ECH1, EDF1, EGFL7, EID1, EID2, EIF2S1, EIF2S2, ELAVL1, ELF1, ELL, ENAH, ENKD1, ERN1, ETNK1, EXO1, EXOSC8, EXT1, EXTL2, FA2H, FABP7, FAM162A, FOSL1, FRAT2, FRYL, GADD45A, GALNT7, GBP1, GCH1, GET1, GHITM, GINS1, GIT1, GJB1, GPC1, GPR17, GPRASP2, GRK2, GSDME, GSK3B, GSN, GTF2H3, H2AZ2, H4C12, HAS2, HASPIN, HAUS2, HDAC1, HDAC9, HIPK2, HIRA, HNRNPA2B1, HNRNPF, HNRNPH3, HNRNPK, HNRNPLL, HPS1, HSD17B10, HSPA6, HSPB3, IFI16, IFRD2, IGF2BP3, IGFBP5, IL12RB2, ING1, INPP4B, INTS2, IP6K1, ISG20, ITGA4, ITPR3, JOSD1, JUP, KANK2, KBTBD6, KCNC4, KCNJ3, KCNK1, KIF1B, KIF20A, KITLG, KLF3, KLHDC8B, KLHL14, KPNA1, KPNB1, LBR, LGALSL, LIMCH1, LIPG, LLGL1, LNPK, LRATD2, LRP12, LSM14A, LTA4H, MAD2L1, MAGED1, MAN1A2, MAP3K20, MAP4K1, MAPKAPK2, MAPKAPK3, MASTL, MAT2A, MCL1, MDM2, MELTF, MERTK, MET, MIA, MIDN, MMUT, MOB3C, MOK, MORC4, MPHOSPH10, MPHOSPH6, MPPED2, MSH5, MTA3, MTDH, MTFP1, MYB, MYBBP1A, MYC, MYNN, N4BP2L1, NBEAL2, NCK2, NCOR1, NDC80, NDRG2, NDUFA10, NDUFAB1, NDUFB1, NDUFB7, NECAP2, NEDD4L, NEMP1, NETO2, NF2, NFKBIA, NID1, NOSIP, NPC2, NR2C2, NR4A1, NR6A1, NRBP1, NRF1, NT5E, NUCB2, NUCLEOLIN, NUP210, NXT2, OCLN, OGDH, OLIG2, OPTN, OSBP, PABPC1, PAX8, PBX1, PCGF6, PCNA, PDCD2, PDCD2L, PDE12, PDLIM3, PEG10, PERP, PEX11B, PEX14, PEX26, PEX6, PFN1, PHACTR2, PHF19, PHLDA2, PIGU, PIM1, PKIG, PLAT, PLCE1, PLEKHA1, PLIN3, PLPP5, PLTP, PMAIP1, PMF1, POLD2, POLDIP3, POLE3, POLH, POLR1D, POMP, POU2F1, PPIH, PPM1A, PPM1D, PPM1L, PPP2R5B, PPP4C, PRDX4, PRELID1, PRKAR2B, PRPS2, PSAP, PSMA7, PSMD14, PSMF1, PTPRD, PTPRF, PTPRZ1, PXMP2, PYCR1, RAB11FIP3, RAB38, RAB3D, RABGAP1, RAE1, RALBP1, RAPGEF2, RASL11B, RBL1, RBM41, RBPMS, RCN2, RDH11, REEP3, RER1, RETREG1, RHOB, RIPOR1, RNF103, RNF13, RNF141, RNF19B, RPA3, RPL32, RPL7, RPP40, RPS16, RPS7, RPS9, RUNX1, S100A4, SACM1L, SALL1, SCML2, SCN4B, SDC2, SDC4, SDHD, SEC22C, SEC61A1, SEC61A2, SEPHS1, SESN1, SF3A2, SFMBT2, SFRP1, SFXN2, SGK3, SH3BGRL, SKIL, SKP1, SLBP, SLC16A4, SLC27A3, SLC2A10, SLC37A4, SLC38A6, SLC38A9, SLC3A2, SLC47A1, SLC7A5, SLC9D1, SMARCA2, SMC3, SMOC2, SOCS2, SP100, SPAG9, SPON1, SPRY4, SRP54, SRSF8, SS18, SSBP4, SSR1, SSR2, STIP1, STK32B, STN1, STX2, SUMO1, SYNE1, SYPL1, TANGO2, TBC1D1, TCF20, TCF4, TGFB2, TGIF1, THAP11, THRAP3, TIA1, TIAM1, TIMELESS, TIMM50, TIMP1, TIMP2, TKTL1, TLK1, TMED4, TMEM47, TMLHE, TNFAIP3, TNFRSF10B, TNFRSF19, TOM1L1, TPD52L1, TPM1, TPM3, TRAF3, TRAF7, TRIB1, TRMT10A, TRMT11, TRMT6, TSC22D2, TSC22D3, TSGA10, TSPAN3, TTC1, TTC39B, TTI1, TUBGCP3, TWSG1, TXN2, TXNIP, TXNL1, TXNRD2, UBE2D3, UBE2G2, UBE2I, UBE2N, UBE2S, UBE2V1, UBL3, UBXN1, UCHL3, UCKL1, UQCRC2, USO1, USP25, USP34, USP7, UTP11, VAPB, VCAN, VPS28, VWF, WASL, WEE1, WIPI2, XPOT, ZBTB18, ZBTB20, ZBTB25, ZDHHC13, ZHX2, ZMYND8, ZNF22, ZNF239, ZNF395, ZNF513, ZNF629, ZSCAN26, ZSWIM8
